Paper: PMC5473732
Gene lists read by software from the paper's tables and supplementary files (Rummagene). Names were converted to human gene symbols, whatever the organism studied; row order is not kept.

Column: mmc22.xlsx-OMIM_genes_around_associations-Unnamed_3
Caption: variants, and we found 268 such genes across 103 out of the 106 signals (**Table S25**)  Table S25. Genes with Associated OMIM Morbidity Identifier Located within 1 Mbp of the Newly Identified Variations
Genes (266): AAGAB, ABCA3, ABCD4, ACAD9, ADAMTS10, ADAMTS17, ADGRG6, AHCY, AIP, AKAP9, ALDH1A3, ALDH6A1, ALDOA, ALX4, AMPD3, AMT, ANO3, ARL11, ASIP, ATP2C1, ATP6V0A2, ATP6V1B1, ATR, BAG3, BBS1, BBS9, BCKDHB, BCKDK, BDNF, BMPER, BPNT2, BRAT1, BRIP1, BTNL2, C2, C4A, C4B, CABP2, CABP4, CACNA1H, CARD11, CD207, CD209, CD320, CDC6, CDK6, CDKAL1, CDSN, CEP152, CERS3, CFB, CHMP4B, CLCF1, CLCN7, CLN6, CNBP, CNTNAP2, COL11A1, COL11A2, COL7A1, COL9A2, COMP, COQ6, CRLF1, CRYBA1, CRYGS, CTSF, CYCS, CYP21A2, CYP26B1, DAG1, DIABLO, DNAAF1, DNAAF3, DNAL1, DNMT3B, DSP, DYSF, EFEMP1, EIF2B1, EIF2B2, EIF2B5, ELOVL4, EPB41L1, ERBB2, ESR1, EXT2, EZH2, F13A1, FANCE, FANCI, FBN1, FERMT1, FIGLA, FOXP1, GATAD1, GDF1, GDF5, GFER, GMPPB, GNAT1, GNPTG, GP6, GP9, GRIP1, GSS, GYPA, GYPB, H6PD, HFE, HHIP, HLA-A, HLA-B, HLA-C, HLA-DRA, HLA-DRB1, HMGA2, HOXB1, HPD, HRG, HSD3B7, IFT122, IFT140, IGFALS, IL12RB1, INSL3, IRAK3, ITCH, JAK3, KCNQ4, KIF1B, KIF22, KIF7, KLHDC8B, KNG1, KRIT1, KRT10, KRT12, LAMA2, LAMA3, LAMB2, LCA5, LEMD3, LFNG, LGR4, LIPH, LRP5, LTA, LTBP2, MAP2K1, MASTL, MCEE, MEF2A, MESP2, MICA, MICB, MLH3, MLYCD, MMAA, MOG, MSRB3, MTRFR, MYH11, NCR3, NDE1, NDUFA13, NDUFAF3, NDUFS8, NDUFV1, NEK8, NEU1, NF1, NFKBIL1, NKX3-2, NLRP7, NMNAT1, NPC1, NPC2, NT5C3A, ORMDL3, PC, PDSS1, PEX1, PEX2, PEX3, PHF11, PHKG2, PIK3R2, PITX1, PKD1, PLAG1, PLIN1, PNPO, PNPT1, POLE, POLG, POMC, PRKCH, PROK2, PRRT2, PSMB8, PUS1, QDPR, RAB18, RARA, RBBP8, RFXANK, RHO, RLBP1, RMND1, RNASEH2B, RNF135, RP9, RPS10, RSPO1, SAMD9, SAMHD1, SAR1B, SBF2, SCARB1, SIX1, SIX6, SKIC2, SLC12A1, SLC17A3, SLC24A5, SLC25A20, SLC5A5, SLC6A4, SMAD3, SMAD6, SNIP1, SNTA1, SNX10, SOX9, SPTBN2, SRCAP, STXBP2, SYNE1, TAP1, TAP2, TBC1D24, TBX15, TBX21, TBX4, TCAP, TCIRG1, TCTN2, TGFB2, THRA, TNF, TNNI3, TNNT1, TNXB, TPO, TREX1, TRPC6, TSC2, TULP1, UNC93B1, VKORC1, VSX2, WNT5A, ZBTB38, ZFP57, ZMPSTE24

Column: mmc22.xlsx-OMIM_genes_around_associations-Unnamed_5
Genes (267): AAGAB, ABCA3, ABCD4, ACAD9, ADAMTS10, ADAMTS17, ADGRG6, AHCY, AIP, AKAP9, ALDH1A3, ALDH6A1, ALDOA, ALX4, AMPD3, AMT, ANO3, ARL11, ASIP, ATP2C1, ATP6V0A2, ATP6V1B1, ATR, BAG3, BBS1, BBS9, BCKDHB, BCKDK, BDNF, BMPER, BPNT2, BRAT1, BRIP1, BTNL2, C2, C4A, C4B, CABP2, CABP4, CACNA1H, CARD11, CD207, CD209, CD320, CDC6, CDK6, CDKAL1, CDSN, CEP152, CERS3, CFB, CHMP4B, CLCF1, CLCN7, CLN6, CNBP, CNTNAP2, COL11A1, COL11A2, COL7A1, COL9A2, COMP, COQ6, CRLF1, CRYBA1, CRYGS, CTSF, CYCS, CYP21A2, CYP26B1, DAG1, DIABLO, DNAAF1, DNAAF3, DNAL1, DNMT3B, DSP, DYSF, EFEMP1, EIF2B1, EIF2B2, EIF2B5, ELOVL4, EPB41L1, ERBB2, ESR1, EXT2, EZH2, F13A1, FANCE, FANCI, FBN1, FERMT1, FIGLA, FOXP1, GATAD1, GDF1, GDF5, GFER, GMPPB, GNAT1, GNPTG, GP6, GP9, GRIP1, GSS, GYPA, GYPB, H6PD, HFE, HHIP, HLA-A, HLA-B, HLA-C, HLA-DRA, HLA-DRB1, HMGA2, HOXB1, HPD, HRG, HSD3B7, IFT122, IFT140, IGFALS, IL12RB1, INSL3, IRAK3, ITCH, JAK3, KCNQ4, KIF1B, KIF22, KIF7, KLHDC8B, KNG1, KRIT1, KRT10, KRT12, LAMA2, LAMA3, LAMB2, LCA5, LEMD3, LFNG, LGR4, LIPH, LRP5, LTA, LTBP2, MAP2K1, MASTL, MCEE, MEF2A, MESP2, MICA, MICB, MLH3, MLYCD, MMAA, MOG, MSRB3, MTRFR, MYH11, NCR3, NDE1, NDUFA13, NDUFAF3, NDUFS8, NDUFV1, NEK8, NEU1, NF1, NFKBIL1, NKX3-2, NLRP7, NMNAT1, NPC1, NPC2, NT5C3A, ORAI1, ORMDL3, PC, PDSS1, PEX1, PEX2, PEX3, PHF11, PHKG2, PIK3R2, PITX1, PKD1, PLAG1, PLIN1, PNPO, PNPT1, POLE, POLG, POMC, PRKCH, PROK2, PRRT2, PSMB8, PUS1, QDPR, RAB18, RARA, RBBP8, RFXANK, RHO, RLBP1, RMND1, RNASEH2B, RNF135, RP9, RPS10, RSPO1, SAMD9, SAMHD1, SAR1B, SBF2, SCARB1, SIX1, SIX6, SKIC2, SLC12A1, SLC17A3, SLC24A5, SLC25A20, SLC5A5, SLC6A4, SMAD3, SMAD6, SNIP1, SNTA1, SNX10, SOX9, SPTBN2, SRCAP, STXBP2, SYNE1, TAP1, TAP2, TBC1D24, TBX15, TBX21, TBX4, TCAP, TCIRG1, TCTN2, TGFB2, THRA, TNF, TNNI3, TNNT1, TNXB, TPO, TREX1, TRPC6, TSC2, TULP1, UNC93B1, VKORC1, VSX2, WNT5A, ZBTB38, ZFP57, ZMPSTE24

Column: main.nxml--Nearest_Gene
Caption: For both newly identified (Tables 1, **2**)  Genome-wide Significant Independent Associations at Established Anthropometric Trait LocinADAMTS10AC105393.2SSC5DTGFB2PGPFKBP9PPP1CA/CARNS1ID4ADAMTS17IGF2BP2BTNL2MCMBPSOX5CRTC1SF3A3ZNF786HOXB1WNT5ACRISPLD2LINC01097RP11-472I20.4/ HSD17B12CTD-2227E11.1RP11-227D13.1RP11-343B18.2HIVEP2
Genes (18): ADAMTS10, ADAMTS17, BTNL2, CRISPLD2, CRTC1, FKBP9, HIVEP2, HOXB1, ID4, IGF2BP2, MCMBP, PGP, SF3A3, SOX5, SSC5D, TGFB2, WNT5A, ZNF786

Column: mmc12.xlsx-BMI-Unnamed_4
Caption: and S2. In addition to genome-wide significant association at 187 established signals (Tables S4, **S12**)  Table S12. Previously Identified Variants for Anthropometric Traits with p < 1 × 10-5 in Our Sex-Combined Analysis
Genes (19): ADCY3, ADCY9, ATXN2L, CADM2, CELF1, FAIM2, FHIT, FTO, GNGT1, GPR139, LMX1B, MAP2K5, MC4R, NRXN3, POC5, RMC1, SLC39A8, TMEM18, ZC3H4

Column: mmc12.xlsx-Height-Unnamed_4
Genes (206): ACAN, ADAMTS17, ADAMTS3, ADAMTSL3, ADAP2, ADGRG6, AHCY, AKR1C2, AKT3, ANKS1A, AP3D1, ARFGEF2, ARHGEF3, ATAD2B, B4GALNT3, BAG6, BCKDHB, BMP6, BRDT, BTNL2, C14orf39, CABLES1, CAPZB, CBFA2T2, CCDC3, CCDC91, CCNF, CDC42EP3, CDK6, CENPP, CENPW, CFAP61, CKB, COL11A1, COLGALT2, CRADD, CREB5, CRIM1, DIS3L2, DLEU7, DMAC2, DNM3, DNMT3A, DOT1L, DRAM1, DSE, DYM, EFEMP1, EFR3B, ENPP2, ERGIC3, ESR1, ETV6, FAM110D, FAM184B, FANCE, FBXW11, FGF18, FGFR4, FNDC3B, FUBP3, GABBR1, GAL, GDF5, GHR, GLI2, GNA12, GRK5, GSS, H1-4, H4C3, HEMK1, HHIP, HLA-A, HMGA2, HSPG2, HTR1D, ID4, IGF1R, IGF2BP2, IGF2BP3, IL20RB, ILRUN, IP6K3, IPPK, JAZF1, KCNB1, KCNQ1, KLF11, KNTC1, L3MBTL3, LCORL, LHX3, LIN28B, LOXL1, LRRC43, LTBP1, LTBP2, MAP3K3, MFSD2B, MICAL1, MLST8, MMP24OS, MTMR11, MUC22, NCOA6, NCOR2, NDUFS3, NFIC, NFKBIL1, NIPBL, NMBR, NOA1, NPEPPS, NPM1, NPR3, OR2B2, OR4X2, OR5V1, OTUD4, PAPPA, PAX9, PCCB, PCGF5, PCSK5, PDE10A, PDE3A, PGP, PHF20, PIEZO1, PIP4K2B, PKD1, PLAG1, PML, PNKD, PNPT1, POMC, PPARD, PREX1, PRKG2, PRRC2A, PTCH1, PTPN14, PTPRJ, QSOX2, RAPSN, RASA2, RBL2, RBM6, RILPL2, RREB1, RYBP, SACK1C, SAMHD1, SCN4A, SDR16C5, SEC16A, SENP2, SENP6, SERPINA1, SERPINH1, SH3GL3, SLC35D2, SLC35D4, SLC38A9, SLC6A4, SLIT3, SMAD3, SMC1B, SNAP47, SOCS2, SOCS5, SPDEF, SPSB1, STAU1, SUFU, SUPT3H, TBX4, TCP11, TEAD1, TEDC2, TEFM, TENT5A, TLE3, TMEM196, TNS1, TRAF7, TRIM38, TRIP11, TULP4, UBL3, UQCC1, USP37, VTA1, WDR70, WFIKKN1, WNT4, WWC2, WWP2, ZBTB38, ZNF322, ZNF341, ZNF346, ZNF462, ZNF844, ZNFX1

Column: mmc12.xlsx-Weight-Unnamed_4
Genes (10): ATXN2L, DGKG, FHIT, FOXO3, FTO, MAN1A1, RASA2, SEC16B, SLC35D4, TMEM18

Column: mmc12.xlsx-Waist-Unnamed_4
Genes (11): ATXN2L, CADM2, FAIM2, FTO, GPR139, IQCK, MC4R, PDXDC1, SBK1, SEC16B, TMEM18

Column: mmc12.xlsx-WaistBMIadj-Unnamed_4
Genes (14): ADAMTSL3, ADGRG6, ATAD5, CABLES1, EFEMP1, FBLN5, HMGA1, JAZF1, LCORL, MTMR11, PNPT1, RSPO3, TBX4, TSEN15

Column: mmc12.xlsx-HipBMIadj-Unnamed_4
Genes (11): ADAMTSL3, C14orf39, CABLES1, CDK6, GDF5, HHIP, ILRUN, INSR, L3MBTL3, MTMR11, SH3GL3

Column: mmc13.xlsx-Sheet1-Unnamed_4
Caption: conditionally independent of all positive controls for any of the traits studied (Tables 2, **S14**)  Table S14. Reported Associations of Our Top SNPs with Anthropometric Traits within 1 MB
Genes (64): ADAMTS10, ADAMTS17, ADCY3, ATAD5, BCKDHB, BTN3A2, BTNL2, C14orf39, CATSPER3, CDK6, CENPO, COL11A1, CRISPLD2, CRTC1, EFEMP1, ESR1, FHIT, FKBP9, GDF5, GNA12, GRK5, HHIP, HIVEP2, HMGA2, HOXB1, ID4, IGF2BP2, ILRUN, KNTC1, L3MBTL3, LCORL, LRRC43, LTBP2, MAP2K5, MAPK3, MCMBP, MKX, MLST8, NCOA6, NCOR2, NFKBIL1, PGP, PKD1, PLAG1, RASA2, RMC1, RREB1, RSPO3, RYBP, SF3A3, SMAD3, SOX5, SPDEF, SPSB1, SSC5D, TGFB2, TMCC1, WNT5A, ZBTB38, ZNF143, ZNF322, ZNF341, ZNF638, ZNF786

Column: mmc20.xlsx-Sheet1-Unnamed_4
Caption: down to a single variant, and 6 are narrowed down to 2 causal variants (**Table S23**)  Table S23. Fine Mapping Results of Known Variants
Genes (10): EFEMP1, FTO, GDF5, ID4, LTBP1, NCOA6, PLAG1, SACK1C, SERPINA1, UQCC1

Column: mmc20.xlsx-Sheet1-Unnamed_18
Caption: down to a single variant, and 6 are narrowed down to 2 causal variants (**Table S23**)  Table S23. Fine Mapping Results of Known Variants
Genes (8): EFEMP1, FTO, GDF5, ID4, LTBP1, MMP24OS, PLAG1, SERPINA1

Column: mmc10.xlsx-Sheet-Unnamed_5
Caption: covariate to examine whether the GWAS SNP CpG association coincided with the mQTL association (**Table S10**)  Table S10. MethQTL Associations for Newly Associated SNPs
Genes (156): ABRAXAS1, ABT1, ACSS2, ADCY3, AMZ1, ANKRD29, B3GNT4, BCAS3, BDNF, BLTP3A, BPIFA1, BPIFA2, BRICD5, BTN1A1, BTN3A2, BTN3A3, C14orf39, CBFA2T2, CCHCR1, CDK6, CHRM3, CRISPLD2, CRTC1, DDAH2, DDX51, DHRS7, ECI1, EIF6, EP400, EPB41, ERC2, ESR1, FAM222B, FAM8A1, FBN1, FBRSL1, FEM1C, FHL3, FUOM, GAK, GALNT2, GDF5, GGT7, GNA12, GRK5, H2BC12, H3C8, H4C3, H4C4, H4C5, H4C8, H6PD, HCAR3, HFE, HHIP, HIVEP2, HLA-A, HLA-B, HLA-C, HLA-DQA1, HLA-DQB1, HLA-DQB2, HLA-DRB1, HLA-DRB5, HMGA2, HMGN4, HOXB1, HOXB2, HOXB3, HOXB4, HOXB9, HSD17B12, IGF2BP2, IGFBP4, IGSF9B, IPO7, ISY1, KLHL26, LARGE1, LGR4, LRRC43, LTBP2, LZTS2, MAP1LC3A, MAP2K5, METTL25, MIDN, MLXIP, MTF1, MYH7B, MYO1F, NCOA1, NCOR2, NFKBIL1, NHERF2, NICN1, NKX3-2, NOB1, NPC1, PACSIN1, PCBP4, PFDN4, PIGU, PKD1, PKDCC, PPP1R11, PRSS3, RAB26, RAB7A, RAD51B, RAPGEFL1, RARA, RBM39, REC114, REX1BD, RFLNA, RMC1, RSRC2, RYBP, SACK1C, SBK2, SCAND1, SCGN, SCMH1, SF3A3, SKOR1, SLC17A3, SLFNL1, SMIM29, SNRPC, SOCS7, SP6, SPAG4, SPSB1, SSC5D, SSR1, STX8, SYNDIG1L, TBX2, TBX4, TCF19, TIMCC, TNS4, TP53INP2, TRAF7, TRAIP, TSC2, TTC23L, UQCC1, UTP11, WNT5A, ZBTB38, ZKSCAN4, ZNF212, ZNF638, ZNF783

Column: mmc7.xlsx-Sheet1-Table_S7_Monogenic_and_syndromic_obesity_genes_as_identified_through_OMIM; mmc7.xlsx-Sheet1-Unnamed_2
Caption: were manually curated to identify 32 genes whose variation directly leads to human obesity (**Table S7**)  Table S7. Monogenic and Syndromic Obesity Genes, as Identified through OMIM
Genes (32): ALMS1, ARL6, BBS1, BBS10, BBS12, BBS2, BBS4, BBS5, BBS7, BBS9, BDNF, CEP290, GNAS, INPP5E, LEP, LEPR, MC4R, MKKS, MKS1, NTRK2, PCSK1, PHF6, POMC, RAB23, SDCCAG8, SH2B1, SIM1, TBX3, THRA, TRIM32, TTC8, VPS13B

Column: mmc4.xlsx-BMI_sex-combined-Unnamed_11
Caption: 2, and S3 and previously reported (those with p ≤ 5 × 10−8 in **Table S4**)  Table S4. Independent and Significant Loci for BMI at p < 1 × 10-5 for Sex-Combined Analysis
Genes (85): ACOX1, ADAMTSL1, ADCY3, ADCY9, AMBRA1, ANGPT1, APOBEC1, ATP6V1G3, ATXN2L, BRINP3, BTN1A1, CACNA1B, CADM1, CADM2, CD2, CDYL, CELF1, COL19A1, COL6A5, CRTC1, DNAJB6, DNAJC3, ECE1, EI24, ETF1, ETV5, FAIM2, FHIT, FTO, GK5, GNGT1, GOLGA3, GPR139, IL3, KAZN, KCTD19, KIAA0586, KIAA1328, KRT85, LMX1B, LRP1, MAP2, MAP2K5, MC4R, MICAL3, MUSK, MYO19, NRXN3, OR5V1, PDE10A, PDZRN4, PLEKHF1, POC5, POLR2M, PRAMEF1, PRKCE, PRKG1, PRPF6, R3HDM2, RASGEF1B, RFX3, RIT2, RMC1, RNF103-CHMP3, RPGRIP1L, RPTOR, SH3RF1, SLC39A8, SLC7A6, SNPH, SPOCK1, SPRY4, STK39, SUCLG2, SYDE2, TAFA2, TLL1, TMEM18, TMEM98, TRAK1, TSGA13, USF3, ZC3H12C, ZC3H4, ZNF578

Column: mmc4.xlsx-Height_sex-combined-Unnamed_11
Caption: 2, and S3 and previously reported (those with p ≤ 5 × 10−8 in **Table S4**)  Table S4. Independent and Significant Loci for BMI at p < 1 × 10-5 for Sex-Combined Analysis
Genes (329): ABR, ACAN, ACOT11, ADAMTS10, ADAMTS17, ADAMTS3, ADAMTSL3, ADAP2, ADCY6, ADGRG6, AEBP2, AGPS, AHCY, AKR1C2, AKT3, ALDH1A2, ANKS1A, AP3D1, APBB2, APTX, ARFGEF2, ARHGEF3, ATAD2B, ATOH7, B4GALNT3, BACH2, BAG6, BCKDHB, BMP6, BRDT, BTNL2, C14orf39, C19orf12, CABLES1, CACNA1D, CACUL1, CAPZB, CBFA2T2, CCDC3, CCDC82, CCDC91, CCNF, CDC42EP3, CDC5L, CDHR2, CDK5RAP2, CDK6, CENPP, CENPW, CFAP43, CFAP61, CHD7, CKB, CLCN5, COL11A1, COL15A1, COL25A1, COLGALT2, CPAMD8, CRADD, CRB1, CREB5, CRIM1, CRISPLD2, DCUN1D4, DDX51, DIS3L2, DLEU7, DLG2, DMAC2, DNASE1L3, DNM3, DNMT3A, DOC2A, DOT1L, DRAM1, DSE, DYM, EFEMP1, EFR3B, ENPP1, ENPP2, ERGIC3, ESR1, ETV1, ETV6, EXT2, FAM110D, FAM184B, FANCE, FARS2, FAT3, FBXW11, FGF18, FGFR4, FIG4, FKBP9, FNDC3B, FOXP1, FOXP2, FSD1L, FUBP3, GABBR1, GAL, GDF5, GHR, GLCCI1, GLI2, GLIS3, GNA12, GRK5, GSPT1, GSS, GTPBP4, H1-4, H4C3, HEATR5B, HEBP1, HEMK1, HHIP, HLA-A, HMGA2, HSPG2, HTR1D, ID4, IGF1R, IGF2BP2, IGF2BP3, IGFN1, IHO1, IKZF1, IL17A, IL20RB, ILRUN, IP6K3, IPPK, JAZF1, JPH3, KCNB1, KCNN3, KCNQ1, KCNQ3, KCNS3, KDM2A, KLF11, KNTC1, KRTAP11-1, L3MBTL3, LCA5, LCORL, LEKR1, LHX3, LIN28B, LOXL1, LRRC43, LTBP1, LTBP2, MAP2, MAP3K3, MCMBP, MED13L, MEIS1, MFSD2B, MICAL1, MKX, MLIP, MLST8, MMP24OS, MTMR11, MUC22, NALF1, NCOA6, NCOR2, NDUFS3, NEGR1, NEK7, NFATC2, NFIC, NFKBIL1, NIPBL, NIPSNAP3A, NKAIN3, NMBR, NOA1, NPAS3, NPEPPS, NPM1, NPR3, OR2B2, OR4X2, OR5V1, OSBPL7, OTUD4, PAPPA, PAX9, PCCB, PCGF5, PCSK5, PDE10A, PDE11A, PDE3A, PDE5A, PDZD2, PGP, PHF20, PIEZO1, PIP4K2B, PIPOX, PKD1, PLAG1, PLCG2, PML, PNKD, PNPT1, POMC, PPARD, PPL, PPP1R16A, PREX1, PRKAR2B, PRKCH, PRKG1, PRKG2, PRLHR, PRRC2A, PTCH1, PTPN14, PTPRJ, QSOX2, RALGAPA2, RAPSN, RASA2, RBL2, RBM6, RGS13, RGS3, RILPL2, RREB1, RUNX1, RYBP, SACK1C, SAMHD1, SCN4A, SDR16C5, SEC16A, SEMA3D, SENP2, SENP6, SERPINA1, SERPINH1, SF3A3, SFXN1, SGCZ, SH3GL3, SHROOM4, SIAH1, SLC23A2, SLC25A13, SLC35D2, SLC35D4, SLC38A9, SLC39A4, SLC4A10, SLC5A12, SLC6A4, SLIT3, SMAD3, SMC1B, SNAP47, SOCS2, SOCS5, SOX5, SPDEF, SPMIP11, SPSB1, SSC5D, STAU1, SUFU, SUPT3H, SVEP1, SYN2, TBC1D5, TBPL1, TBX4, TCERG1L, TCP11, TEAD1, TEDC2, TEFM, TENT5A, TFEC, TGFB2, THRB, TJP3, TLE3, TMCC1, TMEM196, TMPRSS5, TMTC2, TNFSF10, TNS1, TRAF7, TRIM38, TRIM48, TRIP11, TULP4, UBL3, UNC5D, UQCC1, USP37, VTA1, WDR70, WFIKKN1, WNK3, WNT4, WNT5A, WWC2, WWP2, XYLT1, ZBTB38, ZCCHC24, ZNF287, ZNF322, ZNF341, ZNF346, ZNF462, ZNF786, ZNF844, ZNFX1

Column: mmc4.xlsx-Weight_sex-combined-Unnamed_11
Caption: 2, and S3 and previously reported (those with p ≤ 5 × 10−8 in **Table S4**)  Table S4. Independent and Significant Loci for BMI at p < 1 × 10-5 for Sex-Combined Analysis
Genes (110): ADCY9, ATXN2L, BSDC1, BTN1A1, BTN3A2, C16orf82, CACNA1B, CADM2, CALCR, CBLC, CCSER1, CDK6, CDYL, CLIP1, COG4, DGKG, DLG2, DOCK1, DPY19L2, DYNC1I2, E2F7, ECE1, EFCAB8, EPHA6, ESRRG, FAIM2, FBXL17, FHIT, FOXO1, FOXO3, FOXP2, FTO, GABRG3, GDF5, GLCCI1, GRIK2, H2AC6, HIVEP2, HLF, ILRUN, ITPR1, KAZN, KCNE4, KIAA1328, L3MBTL3, LACTBL1, LCORL, MACROD2, MAN1A1, MAP2K5, MAPK3, NEK11, NELL1, NFATC2, NFIC, NIPBL, NLGN1, NRG1, NRXN3, NUCKS1, PALM2AKAP2, PCM1, PGP, PIGU, PLXNA1, POC5, POM121L2, PPIL1, PRKCE, PRMT6, PRMT7, PRR16, PTPRT, RALY, RASA2, RBMS1, RELCH, RFX3, RIN2, RIT2, RMC1, RPGRIP1L, RPL39L, RTTN, SEC16B, SECISBP2L, SH3PXD2B, SH3RF1, SLC12A7, SLC35D4, SPDEF, SPOCK1, SPOCK3, STK39, TACR1, TAFA2, TBC1D1, THSD7B, TLL1, TMEM18, TRIP12, TXNDC11, UBIAD1, USF3, VAT1L, WDR70, ZBTB38, ZBTB7C, ZC2HC1A, ZNF341

Column: mmc4.xlsx-TFM_sex-combined-Unnamed_11
Caption: 2, and S3 and previously reported (those with p ≤ 5 × 10−8 in **Table S4**)  Table S4. Independent and Significant Loci for BMI at p < 1 × 10-5 for Sex-Combined Analysis
Genes (45): ABTB3, ACTR3B, ADCY3, AK7, ASRGL1, ATG7, C16orf82, CCDC171, CCNYL1, CELF4, CENPO, CHST8, COL19A1, DLG2, DLGAP1, DOCK3, ELMO1, FAIM2, FHL2, FTO, GJA3, KCNH7, LMX1B, MAST3, NCKAP5L, NR1H3, NR2C1, NUB1, PPP1R1A, PRELID2, PRUNE2, PSD3, RAB7A, RBL2, SPATA31E1, THSD4, TLR2, TMEM132D, UGT8, USP34, VPS35L, VPS54, ZDHHC14, ZMAT4, ZNF280D

Column: mmc4.xlsx-TLM_sex-combined-Unnamed_11
Caption: 2, and S3 and previously reported (those with p ≤ 5 × 10−8 in **Table S4**)  Table S4. Independent and Significant Loci for BMI at p < 1 × 10-5 for Sex-Combined Analysis
Genes (41): ADGRV1, AKT2, ARHGAP20, BMP5, CALCR, CCDC149, DGKI, DPP6, DUSP11, EGFL7, FGF3, FOXK2, FTO, GAD2, GCNT2, GPAM, H1-8, HERC6, KAZN, KCNC2, KIAA0825, KTN1, METTL2B, NPAS3, PPFIA2, PPP4R1, PTPRD, RHOBTB1, RSPO4, SETD7, SLC5A12, SLX4IP, SMIM35, SNPH, SUGCT, SYNPR, SYTL4, TRIM25, TXNRD2, UGT2B28, XXYLT1

Column: mmc4.xlsx-TRFM_sex-combined-Unnamed_11
Caption: 2, and S3 and previously reported (those with p ≤ 5 × 10−8 in **Table S4**)  Table S4. Independent and Significant Loci for BMI at p < 1 × 10-5 for Sex-Combined Analysis
Genes (49): ABCA3, ABI2, ACTR3B, ADAM23, ADCY3, ASRGL1, CADPS, CCDC171, CENPO, CHST8, COL22A1, CXCR5, DLG2, DLGAP1, DOCK3, ELMO1, FAIM2, FNDC3A, FRMD4B, FTO, GFRA2, KCNH7, KTN1, LMX1B, LUZP2, LYPD6B, MCTP2, MED12L, MKX, NCKAP5L, NR2C1, NXPH4, PPP3CA, PRUNE2, PSD3, RALYL, SCN2A, SECISBP2, SLC35F3, TAF1A, THSD4, TMEM132D, TMEM132E, TTC13, UNC13C, USP54, VPS35L, WDR44, ZC3H18

Column: mmc4.xlsx-Waist_sex-combined-Unnamed_11
Caption: 2, and S3 and previously reported (those with p ≤ 5 × 10−8 in **Table S4**)  Table S4. Independent and Significant Loci for BMI at p < 1 × 10-5 for Sex-Combined Analysis
Genes (65): ACTN4, ARHGAP26, ATP2A2, ATXN10, ATXN2L, BRINP1, C17orf58, CADM1, CADM2, CCDC34, DMD, DNAJB6, FAIM2, FAM178B, FAM222A, FHIT, FTO, GCLC, GPR139, HAPLN1, HLF, HOXB1, IQCK, LCOR, LDB2, MAPK3, MC4R, MIER3, MINDY3, NAV2, NEBL, NELL2, PADI3, PCED1B, PDXDC1, PIBF1, PPP1R1A, PPP1R9A, PREX1, PRMT6, PTPRK, RASGEF1B, RIBC2, RMC1, RNF185, RPS6KA2, SBK1, SEC16B, SEMA3A, SETBP1, SIAH1, SPAG16, SUPT20HL1, SYT3, TAB1, TEX11, TIAM1, TMEM108, TMEM18, TREML2, TRIO, TYW1B, ZMAT4, ZMIZ1, ZNF771

Column: mmc4.xlsx-Hip_sex-combined-Unnamed_11
Caption: 2, and S3 and previously reported (those with p ≤ 5 × 10−8 in **Table S4**)  Table S4. Independent and Significant Loci for BMI at p < 1 × 10-5 for Sex-Combined Analysis
Genes (61): ACOXL, ADARB2, ALPK2, ATXN10, BMS1, BRINP1, C4BPB, CADM2, CALCR, CBX5, CCSER1, DHX37, DMWD, DPP10, ELAPOR2, EYA4, FAIM2, FGD6, FHIT, FOXO6, FTO, H6PD, HMCN1, INTS6L, ISOC1, KIRREL3, LARS2, LEPR, LSAMP, LTN1, MACROD2, MAPK8IP2, MC4R, MDFIC, MXRA5, NFIC, NIPA1, NRG3, NRXN3, PLSCR2, POM121L2, PPP1R1A, PTPRT, RBM26, RMC1, ROBO2, SEC16B, SENP2, SFPQ, SHANK2, STXBP6, SUCLG2, TAFA2, TAOK3, TFDP2, TMEM154, TTC39B, TXNDC2, ZMAT4, ZNF143, ZNF282

Column: mmc4.xlsx-WHR_sex-combined-Unnamed_11
Caption: 2, and S3 and previously reported (those with p ≤ 5 × 10−8 in **Table S4**)  Table S4. Independent and Significant Loci for BMI at p < 1 × 10-5 for Sex-Combined Analysis
Genes (44): ADAM23, ADGRF5, ANKRD6, APPBP2, ARHGEF12, ATP1B3, BDH1, BMPR1B, CDON, COBLL1, DAB2, DCAF12L2, DLC1, EPHB1, ERMP1, FAM168A, FTO, GRIN2B, HS1BP3, IQCK, KIAA2013, KIDINS220, LIN52, LRFN2, LRRC3B, LUZP2, NOSIP, OPA1, PEMT, PRUNE2, PTPRD, PTPRS, RSPO3, SHISA6, SLC7A2, SNX31, TDRD7, THEMIS2, THSD4, TNFRSF9, TP73, TSPAN19, VGLL2, XRN1

Column: mmc4.xlsx-WaistBMIadj_sex-combined-Unnamed_11
Caption: 2, and S3 and previously reported (those with p ≤ 5 × 10−8 in **Table S4**)  Table S4. Independent and Significant Loci for BMI at p < 1 × 10-5 for Sex-Combined Analysis
Genes (80): ADAMTSL3, ADGRG6, ADI1, ANO6, ASAP1, ATAD5, ATP7B, AXDND1, AZIN1, BFSP1, BNC2, C19orf25, CABLES1, CAND2, CATSPERE, CHN2, CHST11, CLCNKA, CLVS1, CPA5, CPQ, CXCL13, DGKB, DMKN, DNAH17, DTNB, EFEMP1, EIF3H, EMCN, EPHA7, ESR1, FBLN5, GALNT17, GPC5, GPHN, GPR137B, HLA-DRA, HMGA1, HNF4G, HSPA12A, ICA1, IL22RA2, JAZF1, KCNN3, KPNA7, LCORL, MACROD2, MIER2, MRPS18B, MTMR11, MTMR2, MYO3A, NEXMIF, NMRAL1, NXN, NXPE2, PDLIM5, PLAC1, PNPT1, PRKCD, PSPC1, PUM3, RB1CC1, RPLP0, RSPO3, RXFP1, SCUBE1, SGTB, SH3PXD2A, SLC43A2, SPTBN5, ST8SIA4, STAU1, TBX4, TRPC6, TRPM3, TSEN15, USP47, WDPCP, ZRANB3

Column: mmc4.xlsx-HipBMIadj_sex-combined-Unnamed_11
Caption: 2, and S3 and previously reported (those with p ≤ 5 × 10−8 in **Table S4**)  Table S4. Independent and Significant Loci for BMI at p < 1 × 10-5 for Sex-Combined Analysis
Genes (93): ACOXL, ADAMTSL3, AKR1C4, AOX1, ARHGAP42, ARHGAP44, BACH2, C14orf39, C8orf34, CABLES1, CAMK2D, CASP1, CATSPER3, CDH4, CDK6, CFL2, CLCN5, CLIC4, CLPB, CSMD2, DCDC1, DDX60L, DNAH10, DPP10, DRAM1, DYNC1I1, DYSF, ERGIC3, EYA4, FBN1, FGF12, FIGN, FNDC3B, GDF5, GRAMD2A, GRK4, GRM8, GTF3C6, HECW2, HHIP, HMCN1, ILRUN, INSR, IQCH, ISOC1, KCNS3, KLF14, KSR2, L3MBTL3, LMBR1, MAP1LC3C, METTL15, MOSPD2, MPZ, MSR1, MTMR11, MYO5C, NCKAP1L, NEDD4, NF1, NFIA, NFIC, NSUN2, NTNG1, PARD3, PARD3B, PCDH15, PCDH7, PHLPP1, PLA2G4A, PLLP, PLPPR1, PNPLA7, PPP1R1C, PRICKLE1, PRRX1, PTPRA, PXDNL, RAB18, RORA, RSPO2, SERPINB2, SERPINI1, SH3GL3, SLC9A9, SPATA18, SPIC, SPPL3, TLL1, TNIK, TRAPPC9, VAV3, ZNF638

Column: mmc5.xlsx-Fine_mapped_loci-Unnamed_6
Caption: 95% credible set and examined the regulatory annotations for variants in the credible set (**Table S5**)  Table S5. Fine Mapping Results of Newly Identified Variants Given Epigenomic Annotations
Genes (29): ADAMTS10, ADAMTS17, ADCY3, BTNL2, CATSPER3, CDK6, CENPO, CRISPLD2, CRTC1, DDX51, FHIT, FKBP9, HOXB1, ID4, IHO1, L3MBTL3, MCMBP, MKX, RMC1, RSPO3, SF3A3, SOX5, SSC5D, TGFB2, TMCC1, WNT5A, ZNF143, ZNF638, ZNF786

Column: mmc5.xlsx-Fine_mapped_loci-Unnamed_14
Caption: 95% credible set and examined the regulatory annotations for variants in the credible set (**Table S5**)  Table S5. Fine Mapping Results of Newly Identified Variants Given Epigenomic Annotations
Genes (31): ADAMTS10, ADAMTS17, ADCY3, BOD1L1, CAMLG, CDK6, CRISPLD2, CRTC1, DDX51, FHIT, HOXB2, ID4, IPO7, ISG20, KBTBD2, KDM2A, L3MBTL3, MAPK3, MKX, PGR, RMC1, RSPO3, SEC23IP, SF3A3, SOX5, SSC5D, TGFB2, TMCC1, WNT5A, ZNF398, ZNF638

Column: mmc9.xlsx-eQTL-Unnamed_4
Caption: cis-probes and performing mutual conditional analysis with the lead cis-eQTL for the corresponding probe (**Table S9**)  Table S9. Significant eQTL Associations for Newly Associated SNPs
Genes (19): ABT1, ADCY3, BTN3A2, FHL3, GATAD1, GDPD3, HLA-DQB1, HLA-DRA, HLA-DRB1, LST1, MCMBP, MLST8, NCOR2, NPC1, PDXDC1, POLR1H, RAD9A, RSPO3, SCMH1

Column: mmc19.xlsx-Sheet1-Unnamed_4
Caption: 3 variants, and 3 sets were reduced down to 4 variants (Tables S5 and **S22**)  Table S22. Fine Mapping Results of Newly Identified Variants
Genes (16): ADAMTS10, ADAMTS17, BTN3A2, BTNL2, CDK6, DDX51, GDF5, ID4, IGF2BP2, MAPK3, PGP, RASA2, RSPO3, SSC5D, ZBTB38, ZNF322

Column: mmc19.xlsx-Sheet1-Unnamed_18
Caption: 3 variants, and 3 sets were reduced down to 4 variants (Tables S5 and **S22**)  Table S22. Fine Mapping Results of Newly Identified Variants
Genes (16): ADAMTS10, ADAMTS17, CDK6, CFB, GDF5, H3C4, HSD17B12, ID4, IGF2BP2, KDM2A, MAPK3, PDXDC1, RSPO3, SSC5D, TRAF7, ZBTB38

Column: mmc14.xlsx-Sheet1-Unnamed_5; mmc15.xlsx-Annotations-Unnamed_4
Caption: of all positive controls for any of the traits studied (Tables 2, S14, and **S15**)  Table S15. Association of Our Newly Identified Genome-wide Loci with Other Anthropometric Traits in Stage1+Stage2
Genes (66): ADAMTS10, ADAMTS17, ADCY3, ATAD5, BCKDHB, BTN3A2, BTNL2, C14orf39, CATSPER3, CDK6, CENPO, COL11A1, CRISPLD2, CRTC1, DDX51, EFEMP1, ESR1, FHIT, FKBP9, GDF5, GNA12, GRK5, HHIP, HIVEP2, HMGA2, HOXB1, ID4, IGF2BP2, IHO1, ILRUN, KNTC1, L3MBTL3, LCORL, LRRC43, LTBP2, MAP2K5, MAPK3, MCMBP, MKX, MLST8, NCOA6, NCOR2, NFKBIL1, PGP, PKD1, PLAG1, RASA2, RMC1, RREB1, RSPO3, RYBP, SF3A3, SMAD3, SOX5, SPDEF, SPSB1, SSC5D, TGFB2, TMCC1, WNT5A, ZBTB38, ZNF143, ZNF322, ZNF341, ZNF638, ZNF786

Column: mmc3.xlsx-Sheet1-Unnamed_4
Caption: For both newly identified (Tables 1, 2, and **S3**)  Table S3. Genome-wide Significant New Associations at Variants Known for a Different Anthropometric Trait
Genes (45): ADCY3, ATAD5, BCKDHB, BTN3A2, C14orf39, CATSPER3, CDK6, CENPO, COL11A1, EFEMP1, ESR1, FHIT, GDF5, GNA12, GRK5, HHIP, HMGA2, ILRUN, KNTC1, L3MBTL3, LCORL, LRRC43, LTBP2, MAP2K5, MAPK3, MLST8, NCOA6, NCOR2, NFKBIL1, PGP, PKD1, PLAG1, RASA2, RMC1, RREB1, RSPO3, RYBP, SMAD3, SPDEF, SPSB1, TMCC1, ZBTB38, ZNF322, ZNF341, ZNF638

Column: mmc8.xlsx-Sheet1-Table_S8_Lipodystrophy_genes
Caption: directly leads to human obesity (Table S7) and 15 OMIM genes with lipodystrophy morbidity (**Table S8**)  Table S8. Lipodystrophy Genes
Genes (15): AGPAT2, AKT2, BSCL2, CAV1, CAVIN1, CIDEC, LIPE, LMNA, LMNB2, PCYT1A, PLIN1, POLD1, PPARG, PSMB8, ZMPSTE24
